Source: Rummagene, which extracts columns of genes from supplementary tables. Genes are given as human symbols even where the study used another organism, and not in the table's order.

Genes (1180): CORO1A, ZNF300, ENO1, HNRNPH1, DRAM2, SALL2, PARP9, LGI2, ZBTB3, SEMA4B, STK25, MAP2K3, CTDSP1, PLAG1, PABIR1, IL6ST, TRAM1, STK36, ARHGEF15, ZBTB45, TSC22D3, ZNF530, MIEF2, GGT6, ZNF564, ELL, DYSF, DNAJB8, ZNF778, EPS15, BTN2A1, TOM1L1, ACTL9, DLX2, CIAO2A, ST6GALNAC5, ZDHHC12, MYPN, PLK1, LTBP3, ZNF283, CLMN, TRPV2, ADIPOR1, EMP2, S100A5, PRKAG2, MOXD1, RXRA, ARHGEF10L, ITPRIP, CYP27B1, PTPN18, ZNF415, BPTF, FLVCR1, ABHD2, EXT1, RAPGEF2, USP1, PLAAT1, TNFRSF10A, AP1B1, DLK2, TMPRSS4, CBX6, LMNB2, TOM1, TRIP6, UBA6, KMT5B, LRRC28, SLC25A34, HMCN2, E2F4, ENO2, BAIAP2L1, GRB14, BAX, FAS, DECR1, BCAR1, FZD3, LHFPL2, CREB3L2, B4GALT5, ADAD2, SLC67A2, ZNF524, LPIN1, AP3S1, ZNF143, ENDOG, SEMA5A, PSME2, RAD54L, PRKCA, LPAR5, SLC35B1, KRTAP19-8, GNAI1, ZNF630, MAGEL2, LMO1, FRK, RAB9A, ZNF136, DENND1B, ZNF83, S1PR3, ANXA4, MAPK10, EHMT2, VEGFB, CTCF, HSPB1, ARHGAP31, LMNA, MAPRE1, PAPSS1, EXOSC4, BIRC6, TFDP2, FZD2, CALU, ETV1, CSNK1G1, EVPLL, ZNF28, PRB2, CREB3L1, IRAK2, RPS6KA1, F2R, MTMR11, CCDC88C, MT1A, RAB40AL, SLC39A14, SLC25A16, S100A4, BMPR1A, KRT5, CSGALNACT1, RTN4RL1, H2AC21, ZNF26, CD151, ZNF549, CERT1, HAS2, DND1, LAMB1, ITGB4, PIAS3, ZNF251, BRD1, DENND2A, PELI1, IGFBP7, DSC1, ARMC10, GOLT1A, NACA2, CHST10, HSPA14, LAMA3, CEP290, PARP12, CDC42SE1, VPS37C, ZNF653, ASB1, SEC22A, KIF17, CELF1, AK6, MPZL1, SACK1C, ZNF101, HARS1, CPVL, SLC25A11, B4GALNT3, ERCC6, STIM1, KIFC1, ENTPD5, NUDT7, PLCB3, ABI1, TACC1, TLE1, MNS1, COL1A2, ZNF875, GNB2, NCF1, JMJD4, KCTD2, HSPA1A, HECTD3, DHX15, APPL1, ANO6, CSPG4, EVI5L, MAGEE1, HNRNPK, RAB11FIP1, ATP11B, ZNF419, ZNF202, SPHK1, CAMK2N1, RGMA, ARF1, ATP1A3, DYNLT1, NME5, DPP8, SLC25A24, ARF3, SRRM1, EGFR, MIER1, PLEKHA4, USP34, KBTBD2, AMIGO1, ZNF441, ANKRD26, NUBP1, ETHE1, NDRG1, PPP1R3D, BPNT1, FAM120B, MRPL38, ZNF496, NSFL1C, LARGE2, B3GNT4, SCAND1, TTLL1, PLA2G4A, ABCA10, BTAF1, ACAD10, KRT3, EDN2, ST6GALNAC4, CCIN, MPZL2, KCTD1, KLHL2, SLC12A3, PGM1, PPP1R12A, ABCC1, SP1, PBX2, ARL8B, LDLR, ADRA1A, DTNA, MTMR9, VAMP1, MTMR10, SLC4A7, SLC25A25, CRYAB, PWWP2A, EIF4G1, SCNN1A, USP11, RAB1A, DENND2C, CASS4, STAT5A, CD164, KLF17, SLC27A4, VRK1, MFGE8, APOBEC3B, ILF3, LGALS8, CARD10, CD40, KDM2A, PARP10, HECTD2, CARM1, NFE2L1, PIP5K1A, LDHA, CEP250, EZR, ARHGEF12, ARSI, LOX, SPSB2, NLRX1, ZNF44, GOLGA6L9, ITGA3, CTSK, CAPRIN1, TXNRD1, TUT1, H2BC4, SLC25A23, ARSJ, ZNF600, PARD6A, APOBEC3A, ZNF239, NUTM2A, C1RL, IGSF8, EPB41L1, MATR3, ZNF669, RFX5, TPM1, EIF3H, TMEM161A, EPHA2, GNAI2, KRT10, SRPX, IRX3, MRC2, KDM1A, ADAM15, GALK1, ZNF627, ITGA6, PARP11, RGL1, L1CAM, NR2C2, FASTK, EZH2, CYTH1, LUC7L2, CCNA1, AQP10, CEBPA, TEAD2, SLC12A7, SHC1, GRK5, ADIPOR2, DPF1, MYOF, CDKN2AIP, GSR, MAN1B1, NIBAN1, PLXNA1, CERK, USP48, DSTYK, H2AC7, CELF4, MYO1A, HDGF, ARHGAP11A, PHC2, BEX1, GTF2A1, ABCD3, MAGI1, SLC37A2, GOLGA6A, GRK4, MAP2K6, CAVIN4, GSTM3, ZSCAN16, CHD2, ZFP30, CTSE, CPTP, ZNF224, USP19, CYP11A1, TOR1B, ATP11A, DENND1A, MAGED4B, SSH1, HDAC3, CHMP4A, AGA, RIPK1, DENND3, DPYSL2, PPP1R3C, CFP, EML2, LAMA2, BRD3, ABL1, FKBP1A, DLG5, SERGEF, ATP2A2, DLX5, DHX35, TMOD3, C1QTNF1, PPP1CA, MTM1, LDOC1, PCBP1, CD109, FES, UNK, TOMM34, CHST3, SLC30A1, FHL3, ARF6, PPP2R5B, KCTD17, GPX2, CADM1, DCN, YPEL4, AMFR, ACTBL2, SAP30, ELK3, RARG, LEPR, NIPA2, SLC2A14, AUTS2, USP15, IGFL1, DGKD, SFN, BACE1, BICDL1, YPEL2, ARSB, OXSR1, SLC25A10, PPP2R3B, RNF123, PNN, DRC11, CIB3, UBE2D2, MIER2, ZNF746, MAPK3, DUSP7, SNCB, ATP1A1, DLGAP4, ZNF383, ERMAP, ARHGDIA, FHIP1A, AP3M1, ADD1, DUSP8, ZNF480, COL22A1, LIPA, ZNF563, CORO1B, CCNL2, PIM1, ST14, HNRNPR, ZNF580, PANK2, DCUN1D1, ALDH3A1, ACSF2, FBXL20, ZKSCAN5, MAGED1, TMEM8B, FAIM2, SPATA2, CHST12, DNAJB1, VPS37A, AGBL3, CROCC, ANKRD35, TREX1, ZNF808, RELL2, TRAF5, SLC12A6, TOX2, LIPK, UBE2A, GALNT10, HDAC6, CYP24A1, FBXO17, MOSPD1, PIM2, NOCT, BMPR2, STK40, ZNF174, ZNF689, SERPINA1, AIMP1, CISH, PRDM8, RAPGEF6, ANKRD18A, MAP2K1, MT1E, ALCAM, IL1RAP, KRTAP19-1, ZNF572, NSDHL, FGD1, RASSF1, MRPL39, AAK1, ZFP91, POFUT4, CDK11A, FKBP10, GSTM2, LHFPL6, PTPN2, ADGRD1, ITGB6, ARHGEF11, MZF1, PPP1R12C, SEC16A, PFN1, LMTK2, MYO1C, CBLB, IRX2, MT1B, RNF185, ITGB5, GRK3, GPX1, TCHH, P2RX3, BNIP2, KRTAP1-1, SACK1B, MYC, ARF5, RNPS1, ANKK1, EVPL, TIMP1, KCNMB1, RNF130, ARHGAP21, ZNF274, RPUSD3, CTNNA1, THBS1, PTPN1, UGGT1, SYNPO, MKRN1, HSD11B1, DHX16, IDH3B, TRIM3, SGSM2, PLXNA3, CDKL1, PARP14, SERINC1, CNOT6, ZNF433, ADAMTS17, APBB2, KCNMB3, RAB22A, ADORA2B, TTLL3, YBX3, GNL1, ADAMTSL2, NYNRIN, ORMDL1, GDF11, CASP2, SLC4A1, TRIB1, LIMD1, ESR1, RAD54B, PBX1, DIP2A, SERINC2, AGR2, PRKRA, ABLIM1, RCBTB2, PLCD1, FAM114A1, FOXP3, FBLIM1, AGPS, PTPN11, VAV1, SNAI1, BACE2, SNX4, EAF1, DCTN1, MATN1, TRIM21, ZNF614, AP2M1, ZNF578, NSUN3, GNG11, SETD1A, ENTPD7, SLC9A7, TERF1, MEGF11, ARHGEF17, IGHMBP2, LMCD1, RAB26, F12, TTC21A, TBC1D1, E2F2, BPGM, FKBP14, HDAC2, SLC25A4, DTX2, GSDMC, NAGPA, ADAMTSL5, KMT2E, DOCK1, ELL2, PAIP2, PI4K2A, FILIP1L, ASAP1, NT5C2, PATJ, CYP27A1, TPM2, CHST5, CASP1, GOLGA3, SLC44A1, SLC35A1, WASF2, RYBP, BAZ1B, CERCAM, NR1H2, ZDHHC11, MCOLN1, TSC22D2, SALL4, ZBTB17, GSTA3, ITPR1, ZNF227, PGF, RAB36, DNAJB6, LRRC8A, SPATS2, ABCB10, MCRIP2, QSOX1, CNTNAP3, KLHL27, LTBR, ADGRE5, EZH1, MACC1, ZNF442, ACVR1C, PTK2, MID1, SUN2, ENTPD3, CAV2, YWHAB, PTPN4, NIPAL3, MAF, FOXA1, NACA, NLE1, BTRC, MT1F, S1PR1, FZD1, PLBD1, ZNF362, FBXW10B, ACTL6A, AKAP9, ST3GAL1, CHST2, MARCO, SPSB1, ASB13, ZNF773, GGT7, CAPN12, ZNF142, CDK17, ZNF263, PPIC, ATRX, CD276, ZNF615, PTPRE, RAB34, USP47, BACH1, DOCK7, IL17RC, SPRY1, TRIM2, DCUN1D3, TET1, CELF2, TNRC6B, CD320, AP1S2, UBTD1, METRN, ATG16L1, SLC11A1, IKZF5, ANKDD1A, RECQL, ANGEL1, LSM1, E2F5, ENTREP1, IGF1R, B3GALNT1, KATNA1, TMEM106A, GLYR1, MAPKAPK2, LMTK3, WNT5A, SPINT2, EML3, ABCC10, RPS6KA2, DAB2IP, MTMR2, CECR2, KLF1, DLC1, CSK, LCMT1, CA13, ARHGAP10, SPOCK1, ERAP1, IL11RA, MYNN, RHOQ, MMP2, ZNF763, C1R, PDGFA, CAPN10, EPB41L5, LGALS3, S1PR4, MGAT1, APAF1, ZNF256, BRSK2, APOO, ENTPD2, CFAP263, EFS, TMPRSS6, USP42, OXCT1, LTBP2, DOCK11, GNB1, GSTM1, SENP3, CACNG4, GNA11, PPIA, KCNK10, RUNX1, YPEL3, PIAS1, HSPG2, KIAA1671, ZNF573, TM9SF3, CHP2, FIGN, CTSB, RNF20, PRMT2, ZNF334, PRR5-ARHGAP8, ILF2, HSPB3, ATXN1, ENC1, BCAR3, CUL4A, CHD6, MTA1, TTC39A, SLC25A22, B3GNT3, USP18, DPP9, MORC3, KLHL24, SPAG1, MAN1A1, DPY19L1, CDK10, ATG4C, PPP1R3E, MAN2A1, MEGF6, RASA3, AGFG1, PHIP, CENPF, SRGAP1, RELL1, MSN, FN1, SLC39A6, SMARCD1, TNKS, TMSB10, ACTR5, P2RX2, DSP, TMEM200A, IPO5, TOMM40, TUBA1B, SLC9A5, EPHX2, FYCO1, E2F3, EHD2, ZNF585B, GRHL2, CYRIA, CASP6, MAEA, S100A2, CDK19, PDCD6, SH3GL1, ECHDC2, PABPC4L, TUBA1C, CHSY1, WBP11, SERPINB13, CSMD1, USP40, H2AC6, SEC11A, KLHL12, BAG3, PLEKHA5, FANK1, FKBP2, FOXM1, DENND4C, HSPA1B, ATP8A1, CHAT, CAPN5, SP6, KLHL5, MAPK1, PLAAT5, AACS, ADSS2, PTMA, PRELID3A, KLF7, PAQR3, SH2D3A, NFAT5, KLHL20, MPZL3, CLIP4, GNG10, SH3GL3, ARF4, RASA2, KRTAP19-7, STX19, HIP1R, ZNF320, CAPN14, SNX11, PASK, PLEKHF1, ARHGEF19, HSPA4, CPT1B, PALS1, ARL15, RAB4A, RNF128, FAM89A, HAGH, LMTK1, SLC33A2, RANBP1, PRICKLE2, TPD52, RAB40B, GRHL1, EHBP1L1, MPRIP, MSRB2, GAA, DDR1, ANKRD42, KBTBD3, MLLT10, GJA4, LYST, EML4, COX7A1, LPCAT3, DHX33, NPM2, ZNF514, RAB10, EPS8, NPM1, SBNO1, JMJD7-PLA2G4B, LOXL1, ALAS1, NIPSNAP2, STAT3, TUBA1A, ATF4, CHPF, OSBPL8, DDX1, PRB4, PLOD1, UCHL1, HINFP, STX11, ADGRD2, TRPM4, CIB2, COL9A3, EPHB3, PTPN13, RCC2, FBXW10, SLC16A13, ANXA11, SPAG4, ATP12A, ZNF347, SYNGR1, SNRPB, RGS12, CDHR1, COLGALT1, KPNA5, SERPINF1, ZDHHC21, AP1M1, PRICKLE1, TMEM63B, ERGIC1, ARHGEF10, PITPNM1, CAMTA1, ZNF813, NOD1, H2BC18, ANKHD1-EIF4EBP3, DCAF8, HELZ, FRMD5, APEX1, PARD6B, COL17A1, PLAAT2, TM9SF1, IRX1, HDAC4, RNF139, B3GNT5, GALNT12, MBNL1, CITED2, DHRS7, ING4, NEURL1, SYNE1, SLC38A1, NACC2, ZNF146, EFNA1, SORBS1, FAT1, MFNG, SLC26A11, TMEM86A, GMIP, ARFGAP2, GPRIN1, HLA-DQB1, DUSP12, ZDHHC18, LRRC8B, GTF3A, ANKRD29, PTPRA, MAPK15, GRK2, CRYZ, PLCB4, RNF114, HEXA, ZNF57, RAB1B, TBC1D15, WASF1, KLHL26, EIF2A, ZNF503, EIF2AK3, DVL2, SLC49A4, SMU1, RNF126, FADS2, KLF13, LARP1, HNRNPH2, PLEKHG4, FZD4, GLS, KANK3, CA6, KCNG1, ZNF677, CDR2, WASF3, TSPAN11, PPP1R16A, SLC30A2, HNF4G, PLRG1, ZBTB1, SLC25A17, KLHDC7B, CUL3, POGLUT2, NAV2, PTPRC, CIT, THAP1, EHD3, DGKQ, CTNND1, RILP, SHD, CFD, MAPKAPK5, NSD1, ALDH1A3, HSD17B6, ARHGAP4, RABGAP1, GRAMD2A, RILPL1, OGT, LY9, CTDSP2, ZNF248, RDH13, PPARD, DUSP2, RABEP1, ZNF175, EXT2, EIF2AK1, SACK1D, ZBED2, IGFBP2, GGT1, RDH11, SMARCA1, DAAM1, AHCY, KLK1, PLXNA2, TMSB15B, ALDH1L1, HDGFL1, CNGA1, SNRNP35, CDKN2A, SEMA3C, SLC25A12, KDM4B, ADAMTS14, UBE2Q1, RPS6KA6, MAP3K1, SEC31A, CAPRIN2, HSPBAP1, MAP7D2, KLHL21, PTPN12, ERBB2, CDK12, TMEM184A, SIRPB1, AGO1, TNFRSF14, COL1A1, ZNF561, PMM1, ISG20, PTPRK, PJA2, CTSD, TMEM45A, CA10, SLK, ATXN2, STAT1, BACH2, RWDD2A, TRIM59, KRT1, A1BG, ARL5A, KBTBD13, KPNA4, BRWD1, KPNA2
Column: pcbi.1004256.s023.xlsx-r_-0_6-GeneEnsemblId1
Caption: (r< = -0.6, P<0.07) with 19 of these pairs being super-dynamic (Fig 2B and **S2 Table**)  Paralogous pairs constitutively or dynamically changing during keratinocyte differentiation.(XLSX)  Click here for additional data file

Genes (1201): ZNF44, CAMK2N1, HECTD3, THAP1, AIMP1, CTSK, NACA2, A1BG, EPS8, RASSF1, CELF1, MRPL39, CCNL2, SLC12A3, FBXL20, ERAP1, KLK1, TREX1, PPIA, ZNF653, ZNF441, ZNF677, CTCF, TMSB10, BICDL1, CA6, CASP1, NR1H2, SNRNP35, LUC7L2, UNK, ARHGEF11, NSUN3, MAN1A1, ZNF563, KRTAP19-1, PARD6B, FZD1, HDAC4, ZNF773, ANKDD1A, DTNA, ARF1, GNA11, STAT5A, MAPRE1, TSC22D2, DCTN1, CYP24A1, HDGF, MAPK15, GNL1, CRYAB, PARP12, FKBP1A, ADD1, DPP8, DHX16, IRX3, EXT1, NSD1, RECQL, SLC11A1, MFNG, AMIGO1, VPS37A, TOMM40, HMCN2, ZNF875, TEAD2, DVL2, SLC25A17, H3C6, GAN, HINFP, WASF2, SLC25A11, EPB41L1, ZNF83, S100A4, AP1B1, SLC30A1, RAB10, ZNF580, ZNF202, ANKRD42, TLE1, B4GALT5, BACH2, SACK1D, MIER2, ZNF174, LTBP3, ITGB6, GRK5, PLCB3, BTN2A1, GRK2, ERGIC1, ZNF419, POFUT4, RXRA, PTPN13, KBTBD13, BMPR1A, ATP11B, ZNF251, DYNLT1, USP47, ARL15, MAPK3, ARF3, GOLT1A, ZBTB17, SP6, KCTD2, CDK17, SIRPB1, DPP9, HSPA1B, ARHGAP10, CALU, GNG10, TTLL1, CPTP, BAX, PLEKHA4, ADGRD2, FAM114A1, AMFR, SEC16A, PARD6A, SPSB2, SSH1, DLX5, CIB3, ZNF26, CD320, TMEM106A, ARHGAP21, KBTBD2, CHMP4A, CITED2, KLF17, ABCC10, NFE2L1, TRAF5, WASF3, CAPN10, BRD1, IRX2, PSME2, PLXNA1, SEC22A, KRTAP19-8, UBTD1, ZNF362, ZNF334, ABCA10, FAM120B, KLF7, KLHL2, USP34, IPO5, APOBEC3A, ZNF585B, EPHA2, PPP1R16A, KPNA4, IL17RC, SPSB1, CDC42SE1, SRGAP1, DCN, SHD, SLC25A24, ITGA3, COL22A1, SLC44A1, NDRG1, PLAAT2, CDKL1, ETHE1, GNB2, SP1, FASTK, MRPL38, SEC11A, BACE1, RDH13, TUBA1B, RHOQ, TOM1, KLHDC7B, F2R, PLK1, ZDHHC12, CELF2, CLMN, STK25, ITGB4, FOXP3, LAMA2, PTPN18, PITPNM1, GJA4, TMEM200A, ZNF415, TUBA1A, KCNMB3, LARP1, ABHD2, PANK2, F12, RILPL1, ARHGEF17, ATF4, CNGA1, IGHMBP2, SLK, GALNT12, ZNF28, MTMR11, ZNF57, ZNF480, PTMA, DND1, H3C7, NPM1, MORC3, CREB3L1, LAMA3, TPM1, FKBP10, DENND2A, MT1A, GOLGA6A, HARS1, ENTPD5, LEPR, MEGF11, FBXW10, P2RX3, EPHX2, RCC2, CYRIA, ATG4C, ALDH1A3, ATXN2, TMEM161A, RAB22A, TNFRSF10A, PPP2R5B, MAGED1, ZNF573, SMARCD1, SCAND1, LMTK1, SETD1A, SLC35B1, ZBTB45, SLC35A1, MSN, CERK, ACSF2, KCNMB1, RASA2, LMTK3, GOLGA3, TNRC6B, ABCC1, SAP30, MOSPD1, PNN, SLC38A1, CDK11A, HDAC6, BEX1, C1QTNF1, S100A5, ADIPOR1, HNRNPR, TPM2, PAQR3, IGFL1, BAG3, EXOSC4, SERPINF1, LMTK2, MKRN1, ATRX, ADAMTSL2, USP40, ZNF808, HAS2, ATP11A, AAK1, LPCAT3, TRPV2, NCF1, APEX1, ARHGAP31, NFAT5, CDR2, ENO2, CDK10, DLGAP4, DUSP8, RYBP, PPIC, NYNRIN, AP3M1, LYST, TRIM59, VAMP1, BTRC, LCMT1, METRN, MAPKAPK5, GOLGA6L10, MAGED4B, CSPG4, DHX33, APBB2, PDCD6, ITGA6, LRRC8A, GSDMC, ZNF239, TM9SF1, ZNF669, GPX2, RUNX1, MPRIP, EML2, RPUSD3, MBNL1, GALK1, WASF1, EPPK1, HDAC3, CLIP4, ERCC6, EZR, KCTD17, PBX1, RAB9A, KIFC1, YPEL4, MIEF2, ACTL9, YBX3, MAGEE1, NSFL1C, HSD17B6, CHST3, PTPN2, KRTAP19-7, FZD3, DNAJB6, PGM1, H2BC9, ZNF283, ANKRD29, RILP, SBNO1, DRAM2, CYP27A1, PRICKLE4, GNB1, MT1F, GLYR1, PTPN11, ANXA4, PPP1CA, AUTS2, TMOD3, SLC12A6, CD164, ENC1, LTBR, EIF4G1, ADAMTS17, LGI2, MAN2A1, ZNF433, CD151, NIPA2, SNX4, BIRC6, ANXA11, EAF1, PAIP2, TOR1B, ILF2, ENTPD3, KBTBD3, CPT1B, CSMD1, CAPRIN1, SEMA5A, CD40, TTC39A, PGF, DGKD, SPHK1, DLX2, HSPG2, PATJ, SLC27A4, VEGFB, FAS, RGS12, PRKRA, DRC11, HLA-DQB1, ATP1A1, SMU1, FLVCR1, CELF4, PLCB4, ORMDL1, HIP1R, MCRIP2, NUDT7, CNOT6, GMIP, SLC25A4, STX19, MYPN, EVI5L, DIP2A, PIM2, ZNF524, H2AC8, MAF, ZNF347, TRIM2, SPINT2, ZNF514, BACH1, GNAI1, AP1S2, TRIM21, KMT5B, EPS15, PJA2, KPNA2, CHSY1, ZNF564, LY9, SYNGR1, CA10, HDAC2, DUSP14, CBX6, SFN, LMO1, SNX11, SLC9A5, SRRM1, EHD2, MCOLN1, LMNA, EVPL, ACTBL2, ATP8A1, ANKK1, CYTH1, RABGAP1, COX7A1, ANGEL1, EIF2A, CHST2, CTDSP1, AGBL3, MAGIX, ARHGAP11A, PRICKLE2, ZNF778, SPAG4, CISH, CAVIN4, PPP2R3B, MAP2K1, C1RL, BPNT1, MPZL1, NLE1, ARHGAP4, STX11, EDN2, CEP250, GGT6, EIF2AK1, ZNF142, RABEP1, HSPBAP1, SLC25A23, CCIN, MATR3, OXCT1, ZNF442, RNF114, CYP11A1, RDH11, E2F2, TRPM4, KIAA1671, RCBTB2, BMPR2, BRWD1, GDF11, ARHGAP11B, NUTM2A, GRAMD2A, DENND4C, MAP7D2, TMEM86A, CDK19, CORO1A, ARSI, DUSP2, ZNF572, ESR1, DNAJB8, ZNF175, SPOCK1, RARG, DENND1A, TXNRD1, CHST10, KCNK10, GAA, TRIB1, APOO, ZNF101, LAMB1, PHIP, RAD54B, CRYZ, S1PR3, CHD6, CEP290, FES, UBA6, DENND3, H2BC3, ZNF614, FBLIM1, PLA2G4A, ZNF136, NACA, CEBPA, NIPSNAP2, KATNA1, SMARCA1, B3GALNT1, RELL1, TRAM1, ABL1, AHCY, ELK3, ACBD6, ZNF530, RAD54L, DSC1, H3C1, ERBB2, LDHA, PRICKLE1, FYCO1, IL6ST, MT1B, DUSP12, TTC21A, ATG16L1, LSM1, RELL2, PHC2, MYC, SEMA4B, FGD1, CASS4, TMEM8B, FAM89A, STAT3, FOXM1, BTAF1, MPZL3, CAPN5, ADAD2, LPAR5, ADRA1A, MIER1, PLBD1, DLC1, EZH2, SERPINA1, EGFR, CARM1, DSP, PTPN4, H2AC19, PRB4, SLC26A11, ARFGAP2, CCNA1, IKZF5, H2AC21, ZNF689, TM9SF3, ST6GALNAC5, ZDHHC11, MID1, KLHL24, AGA, MACC1, CBLB, COL9A3, MARCO, STIM1, WBP11, KRT5, ST3GAL1, CDKN2AIP, USP18, DPF1, B3GNT4, AQP10, EIF2AK3, FRMD5, STAT1, EHMT2, CAMTA1, WNT5A, EIF3H, CDKN2A, LARGE2, PLXNA3, APOBEC3B, ZNF763, SLC67A2, DOCK1, RGMA, TSC22D3, YPEL2, ATXN1, SYNPO, SLC4A1, PRDM8, ZBTB3, PLEKHA5, FBXO17, FRK, PBX2, MGAT1, LIPK, CARD10, PALS1, ARF4, PTPRC, CASP6, USP11, CERCAM, RAPGEF6, ZNF256, EMP2, PCBP1, ZNF117, EML4, ZNF503, PARP14, KCNG1, HSPA4, GSTM1, FADS2, ARHGDIA, CHST12, PRELID3A, VPS37C, H2AC7, MTMR9, DYSF, MYOF, RFX5, TMSB15B, LHFPL2, NAV2, SLC25A10, VRK1, MRC2, YWHAB, NOCT, ING4, GSTM2, SLC33A2, ZNF746, ARMC10, ANKRD26, CREB3L2, MATN1, KDM1A, CTNNA1, ZNF627, UGGT1, FANK1, SLC25A34, TOX2, TBC1D1, KRTAP1-1, ITGB5, SLC9A7, PPP1R3E, GRK3, ETV1, TACC1, GSTM3, SPRY1, NLRX1, KLHL20, ZNF146, TFDP2, DCAF8, ISG20, DHX15, GNG11, ELL, RANBP1, OXSR1, PRKAG2, MT1E, MAPK1, HNRNPK, KPNA5, BACE2, ENTPD7, ZNF549, BNIP2, KLF1, ABI1, HSD11B1, SLC25A22, ACTR5, DPYSL2, SNRPB, DPY19L1, SLC4A7, SCNN1A, PARP10, ADORA2B, PDGFA, ZBTB1, CSNK1G1, EML3, PPP1R12A, BPTF, THBS1, CASP2, ST6GALNAC4, SACK1B, LOXL1, TUBA1C, DOCK11, BPGM, ARL8B, CNTNAP3, LMNB2, PIP5K1A, PRKCA, NPM2, HSPA14, KANK3, AGFG1, TTLL3, OR10A6, GTF2A1, ZNF300, SERINC2, MAP2K3, KRT10, NME5, ZNF813, SLC12A7, ALAS1, TERF1, IGF1R, EHBP1L1, PLRG1, ANKRD18A, IL1RAP, NIBAN1, H2BC18, ASB13, ADAM15, MTM1, ASB1, LOX, FHL3, CTNND1, RNPS1, PTPRK, DENND2C, ALDH1L1, SLC49A4, PLEKHG4, KRT1, PARP9, CAV2, MTA1, CFAP263, EZH1, SPAG1, SRPX, BCAR3, LTBP2, DCUN1D1, EFNA1, SLC25A12, CSGALNACT1, ANKHD1-EIF4EBP3, HELZ, HSPB3, TMEM184A, MAP3K1, PMM1, TMPRSS6, ECHDC2, CADM1, PARP11, CHPF, ZNF561, PLAG1, SHC1, ZNF615, FKBP2, SPATS2, RNF139, DAAM1, NUBP1, MAPKAPK2, SLC30A2, PTPN1, ZNF224, TMPRSS4, LIMD1, RAB34, STK40, RPS6KA6, JMJD7-PLA2G4B, PIAS1, UBE2D2, SLC16A13, KIF17, SLC2A14, MAN1B1, FN1, AGO1, RWDD2A, E2F5, NR2C2, AP1M1, FOXA1, TPD52, DHRS7, SH3GL1, CIB2, ARHGAP23, LRRC8B, LPIN1, RAB11FIP1, KRT3, GSTA3, TOM1L1, CTDSP2, CFD, USP42, CAPN14, MYO19, GGT1, MAGEL2, OGT, RAB1B, SALL2, USP1, ADIPOR2, KDM4B, RNF185, CHST5, PTK2, SUN2, RPS6KA2, POGLUT2, UBE2Q1, TNFRSF14, HNF4G, MAPK10, SPATA2, TRIP6, DCUN1D3, ZNF143, ATP2A2, ZNF496, VAV1, GRB14, SH3GL3, ZFP91, KLHL5, CECR2, SACK1C, ARHGEF19, CIT, TBC1D15, AGPS, MMP2, RTN4RL1, BAZ1B, L1CAM, COL1A1, SERGEF, PLXNA2, IGSF8, PRR5-ARHGAP8, ENDOG, SENP3, PLAAT5, KMT2E, SGSM2, FAT1, RAB1A, PWWP2A, B3GNT3, MAP2K6, QSOX1, E2F4, IGFBP2, BCAR1, MAEA, IDH3B, PPARD, RNF126, SNCB, PELI1, E2F3, NACC2, ST14, ARL5A, DENND1B, ADAMTS14, COLGALT1, HSPA1A, IRX1, CTSB, KLHL21, AP2M1, H2AC16, CERT1, ZNF248, ARF6, ZNF595, SNAI1, MYO1A, TIMP1, ZNF383, NEURL1, PLCD1, SALL4, PLAAT1, ZBED2, SLC25A25, MOXD1, CENPF, ALDH3A1, RAB4A, CCDC88C, PPP1R3D, CTSD, RNF128, H2AC6, IRAK2, PTPN12, RASA3, ELL2, AACS, ZNF630, HAGH, TAF9, NOD1, CACNG4, ZKSCAN5, GALNT10, BRSK2, GRK4, MNS1, FAIM2, CAPN12, TUT1, GTF3A, PIM1, KLHL27, JMJD4, MPZL2, YPEL3, ARSB, STK36, LDLR, APAF1, HDGFL1, EFS, ACVR1C, PABIR1, P2RX2, ABLIM1, CIAO2A, ZNF263, DUSP7, ANO6, ZNF320, DTX2, IGFBP7, CHP2, RPS6KA1, GPX1, CTSE, RNF130, SLC25A16, GOLGA6L9, DDR1, MFGE8, ENTPD2, EXT2, B3GNT5, DNAJB1, GLS, MZF1, KLHL12, ADSS2, SEC31A, LRRC28, ARHGEF10, UBE2A, HNRNPH1, MEGF6, RGL1, RAB40B, ATP1A3, ACAD10, CSK, UBE2NL, PFN1, GGT7, DAB2IP, PPP1R12C, RAB26, SH2D3A, TOMM34, FBXW10B, DDX1, ZFP30, EPHB3, EVPLL, ZSCAN16, PIAS3, RAB36, NT5C2, AKAP9, TET1, MYNN, GSR, DLK2, CDK12, MLLT10, HEXA, DSTYK, MSRB2, PRMT2, ABCD3, BRD3, COL1A2, B4GALNT3, HECTD2, PASK, CHD2, ANKRD35, CORO1B, ATP12A, PLOD1, MAGI1, CDHR1, ZNF274, PPP1R3C, BAIAP2L1, PLEKHF1, LGALS3, SLC39A6, EHD3, CPVL, ARHGEF10L, ENO1, KDM2A, SEMA3C, UCHL1, ARF5, SERINC1, RIPK1, SERPINB13, GNAI2, S1PR4, GRHL2, DHX35, FKBP14, ALCAM, DLG5, C1R, ARHGEF15, HSPB1, ASAP1, CA13, FHIP1A, LMCD1, RNF20, SYNE1, CD276, ARHGEF12, CUL3, APPL1, MYO1C, ENTREP1, CUL4A, USP48, LHFPL6, OSBPL8, TRIM3, TSPAN11, LGALS8, MTMR2, CROCC, FILIP1L, ABCB10, CFP, ZNF578, SORBS1, DECR1, H2BC17, GRHL1, CAPRIN2, KLF13, NAGPA, FZD4, ERMAP, TMEM45A, PAPSS1, CD109, SLC39A14, HNRNPH2, FZD2, RNF123, SLC37A2, S1PR1, DGKQ, USP15, MTMR10, NIPAL3, COL17A1, PI4K2A, LDOC1, KCTD1, ZNF600, ZDHHC18, RAPGEF2, TCHH, FIGN, ZNF227, DOCK7, S100A2, KLHL26, ITPR1, PABPC4L, CYP27B1, EPB41L5, PRB2, AP3S1, ARSJ, ITPRIP, LIPA, TNKS, TMEM63B, NSDHL, ADAMTSL5, AGR2, PTPRA, CHAT, RAB40AL, ADGRD1, PTPRE, ZDHHC21, USP19, GPRIN1, ILF3, ACTL6A, IL11RA
Column: pcbi.1004256.s023.xlsx-r_-0_6-Gene1

Genes (1196): DOCK8, FZD7, DHX8, LIMD1, THSD4, SLC25A44, TRIM6, ZBTB6, ANKRD28, TRPS1, NR2F2, ACTR1A, ARL5B, ZBTB7C, ARHGEF10L, KLF8, REN, RPS6KA3, NF2, RANBP6, PTPN6, TERF2, ZNF442, GRK6, OR10C1, MSN, WDTC1, GRAMD2B, GRK3, IGSF1, CDC42SE2, KLF9, KLHL18, GOLGA6L9, SCN4B, KPNA7, TP53I3, USP40, PIAS2, MYO1F, TAOK3, CASP7, PTGFRN, MT1X, ACSM5, VEGFC, TFDP3, FLVCR1, KIDINS220, KBTBD7, SPSB4, NIPAL4, RNF145, TRIP6, CREB3L4, YPEL4, ZNF7, THAP8, NGFR, TRIB2, SH3PXD2B, SHC2, FKBP3, NT5DC1, DSC2, MAN1C1, TMEM63C, IVD, ENO3, FOXO4, TOR3A, UBXN2B, B4GALNT4, TMSB4X, PTK2B, ZNF462, C1QTNF4, SPRY4, PLCD4, IL17REL, PEAR1, GNG8, SH2D3C, PPP1CB, TXNRD2, RAB35, SDR42E1, ST3GAL2, GJB2, CAPN15, ZNF528, CAPN3, VAV2, TOM1L2, VWA2, KRTAP5-4, TMEM86B, ARMCX3, TMBIM1, UNC5A, ZFR, KBTBD3, MT2A, GSTP1, KLHL8, FBRSL1, ADAM8, ZNF792, APOOL, ACTR1B, CTSE, MAFG, NUDT8, WDSUB1, KAT2A, MAP7D3, TSPAN3, SSH3, CYP27B1, PSME3, BCL2L1, ACTR6, B3GNT4, MAP2K4, FBXL7, CFAP184, ATXN1L, ARHGAP45, HADHA, PMM2, KRT6C, CELSR1, THAP2, CHST8, B3GNT7, CAMTA2, PTK6, GGTLC1, SRGAP1, WNT5B, MAN2B1, PRKCH, FAM120C, HDAC8, ZNF320, DNAJB5, ZBTB9, MIEF1, SLC26A2, UBA7, ZC3H12C, KPNA6, PGAM4, GLS2, TRIM68, MT1M, KCNG4, ADGRG1, USP31, TSC22D3, RPS6KA2, MYCN, SEC16B, MYO1B, BICDL2, UBP1, RNF5, AP1S3, TRIM32, CA11, KLHL9, UCP3, SRRM3, METRNL, MATN2, TTC12, FBXO6, XTBD1, CUL4B, SETD1A, GALK2, FZD8, RNF167, ZNF573, ACTL6B, PPP1R16A, SBNO2, ZDHHC8, GRK4, PIM2, RUFY4, MIER3, FAM89B, SNX7, COL4A1, SLC38A10, PTPN4, USP9X, KRT6B, ZNF836, NEDD9, C1RL, PPP1R3D, ARF5, RNF126, ENTPD6, EHD3, FGD2, MAPKAPK3, STX19, TGFB1I1, TMSB15A, PCBP2, ZNF763, NSD3, KAT2B, FHIP2B, ATF5, DPY19L4, CELF4, SNCG, PANK4, FOXO3, YPEL5, BRD4, PSIP1, SEC11C, SH3BP1, EHD4, MID2, DUSP9, STAT5A, RASAL1, CTDSPL2, SLC66A1, DNAJB9, CIAO2B, CIB3, SETD2, TRIM22, RNF40, EIF2AK3, LRRC8C, PPP1R16B, TAF5, DVL3, DLGAP5, NLK, ARHGAP26, ATP8A2, RAI14, RPS6KB2, ASAP3, LGALS9, PTK7, TRIM34, E2F6, COL27A1, S100A4, APOBEC3F, ERBB3, MAPK11, FOXP4, CHD7, SBF1, CCNB1, AGO2, SYNE2, STARD8, ADAMTSL4, SACK1H, DUSP28, FAP, APOBEC3C, H2BC12, CORO2A, TBCB, FEM1A, PRMT2, RDH12, SLC44A2, MAPRE2, SMARCD2, UBE2O, COX7A2L, DHRS2, ARL5C, CSNK1G2, RASGEF1A, SLC27A5, TPD52L2, PIP5K1C, TEP1, PALLD, PAPSS2, SLC2A5, TAF5L, CADM4, HSD11B1L, GPX4, RDH14, ZNF791, TIMP2, EFNA3, KRABD5, RAB11FIP2, ASRGL1, FEM1B, DAAM2, LGI3, ZNF778, DENND2C, NR1H3, PLAU, ARHGAP29, LSG1, HDAC6, RTL5, KRT6A, CTSS, FASTKD3, ZNF331, RHOV, VAMP8, DCUN1D4, RBM47, CRTAM, ZNF844, RABL2A, WASL, DENND5A, PLOD1, ELL3, PRR5-ARHGAP8, KIF3C, TRIOBP, KLHL28, FAM114A2, NUTM2D, GANC, SLC9A9, SCARA5, P2RX4, NIBAN2, PGAM1, ERAP2, ZBTB2, EVPLL, GSTM5, SETD5, LAMB3, RBMS2, USP7, MOG, ZNF783, PLEKHA7, KRT78, ERCC6L, UTRN, FKBP5, CSGALNACT1, CAVIN2, TNC, LHFPL2, EFS, DIP2C, RAB26, EML5, CACNG7, SLC25A42, STX2, ZNF500, PKP4, AGFG2, BEX4, LARGE1, ARHGDIB, PLEKHA8, EZH2, ITSN2, PDGFB, SLC37A3, TXNRD3, ZNF880, SLC33A1, SAP30L, PABIR2, STAT6, ARSJ, KMT5C, ZNF692, FOXA2, ZNF444, SLC4A8, GRB7, CAPN5, PRELID3B, NR2F6, TRPV5, ZBTB7B, EDN3, ARHGEF17, COL4A5, GNG12, IGFL3, BTN3A2, SLC25A5, TRAF6, LARP1B, ABLIM2, SPRY2, LAMA5, GSTA4, CCNB2, YWHAZ, NSMAF, NOD2, LMNB2, ST6GALNAC6, MAPK3, LMTK3, ZDHHC17, ZNF441, LMO2, MPDZ, ZNF34, SEMA3F, B3GALT4, ITPR2, SCNN1D, LUZP1, KIFC3, PLAAT4, ATP11B, RUNX2, ZNF669, ARHGEF5, ZNF552, TRAM2, GOLGA8A, YAF2, SLC12A8, FRAS1, ZNF701, GPX2, FKBP11, ADGRL4, FARP1, TJP3, SEMA5B, E2F3, CHD3, PLXNA3, OSBPL9, WDR83, RFNG, ZNF239, KCNMB4, ABI2, WASF3, IDH3G, UNC5B, NT5DC2, SLC25A32, VTCN1, TBC1D17, GNAI3, CTSL, TMEM150A, ISG20L2, MATK, CNTNAP5, GCC2, ZNF747, ZYX, RIPK3, HLA-DQB2, GSDMD, IGFBP4, HSPA5, ERGIC3, MKNK2, ITGB8, ARHGEF19, ESPNL, PLK3, SPHK1, ZNF449, OXCT2, DPF2, DENND2A, RAD54B, RABEP2, PTPN18, LIPN, ZNF787, MORC4, MARVELD2, TIPARP, KCTD15, TFPI2, RASAL2, COL5A2, MAN1A2, DNAAF10, PLOD3, ACSF3, DRD4, E2F4, NDRG2, USP8, CPT1A, TSPAN11, OSTF1, CUL5, DHX38, PPP2R3C, MAP2K6, S100A6, CA5B, ZC3H12A, MYMK, OCEL1, CHST7, DTX4, KRTAP5-2, SNRPN, SYNE1, PLA2G4D, MT1F, ZFP64, HSPG2, PLEKHF2, MSX1, POMGNT1, TOX4, ZNF236, CELF6, TM9SF4, CTSV, ABCD4, SYNPO2L, RILPL2, ZC3H13, PARP14, FMNL2, LRRC8E, KLF2, BNIPL, SLC49A3, SLC25A6, HIBADH, EPHA4, SH3GLB2, LDHD, SALL3, ING5, ULK1, SDR9C7, TASP1, HAS3, THBS3, H3C4, MAN2B2, YWHAQ, MAP2K7, SHF, KRTAP5-5, KDM4D, CARD9, SPAG16, RGL2, SLC11A2, EIF4G2, KANK4, SEZ6L2, OSMR, ARFGAP3, SP6, LCMT2, TGFBR1, SPATS2L, RPGR, EPHX3, ANXA5, CBLC, TARS3, FADS3, TACC3, FZD9, SLC67A1, CDKL5, ESPN, GPRIN2, RUNX3, ABHD3, AMIGO2, SLC25A35, BAG5, S100P, SIRPB2, KLHL25, CYTH3, SMARCA5, CD164L2, NUTM2G, MOSPD3, MYCL, GNAI2, SLC16A4, ADD3, GRK5, PTPN9, TRIM63, AP2S1, RCC2, DGKQ, HSPB3, PAQR4, CPT1C, FBXW7, ZC3HAV1, RAB31, NEURL2, ZNF563, SEMA4D, LDHC, ARMCX5, CELF2, TMEM106C, AQP3, RASA1, STRBP, PCBP1, CEBPG, PLA2R1, MMP25, CA9, SLC44A4, PCNT, MEGF6, ITPRIPL2, MCOLN2, CNOT6, PLCD3, RNF138, RERE, TFCP2L1, PTPRU, GGTLC2, KRTAP20-1, NES, ABLIM3, PPP1R3E, ECT2, HSD17B1, ZNF33B, HAGHL, LGALS7, RACGAP1, TOMM40L, BMP2K, GLTPD2, SLC12A9, ALDH3B2, GOLT1B, ATP1A4, YBX1, TMEM200B, MAPRE3, RFX7, RNF139, ZBTB24, RTN4RL2, SUN5, VPS4A, LSM8, HNRNPH3, PBK, CROT, CCNA2, USP48, STON1, PARP11, RASA4, SESTD1, CITED4, RELL2, DMTN, PLEC, PDE12, MAFB, RORB, H2BC26, HYOU1, TRO, RBM20, B4GALT7, TMEM45B, ALDH1B1, SERINC2, RAD54L2, MAFK, ALDH3A2, PLEKHF1, TXNDC12, CTDSPL, NCCRP1, RNF125, RCN2, SERPINB8, MAP3K8, PTPRE, H2BC13, PRKAG3, PAIP2B, SERINC3, LRRC8D, TRIM56, EPHB6, QSOX2, NOD1, KLHL3, NPM3, MAGEL2, PLA2G4A, ORMDL2, TLE2, YES1, TGFB1, DENND2B, PAQR3, CNOT12, CTDSP2, UNKL, ZNF76, WNT7A, DOCK9, KRTAP12-2, TLN1, OTOF, ARL9, HARS2, TTLL4, GRINA, HEXB, ZSCAN18, NACAD, DOCK6, HDGFL1, PIM3, GOLGA4, ASB13, PBX4, UBTD2, NDRG4, MAFF, ZNF384, GALNT5, MPZL2, ETV4, ABCC10, GPR119, PTPRF, POGLUT3, ZKSCAN5, FZD6, BAIAP2L2, TEAD3, E2F5, SLC4A3, ZNF433, PEBP4, MDGA1, COL1A2, SMARCAL1, ADAT1, ZNF610, RDX, ZNF703, VPS37D, ST6GALNAC5, SERPINA6, STK3, PRH2, MAGED4B, GNA12, GNGT2, RIPK4, NSUN4, NSD2, PRPF4, ATG4D, DUSP4, DGKZ, AGTPBP1, HDAC9, NOCT, ADAMTS2, PLCH2, ZNF664, PAM, MT1H, RNF181, GALNT6, RXRG, YARS1, ESRRA, HSPB6, DCUN1D5, TRIM23, TNFRSF6B, CHMP4C, KBTBD4, ZNF677, PI4K2B, CDK8, NDN, TET2, SACK1G, TESC, MSRB3, ERGIC2, RECQL5, PLAGL2, BEX2, NT5DC3, UBE2A, LPIN2, SPOCK2, MPZL3, SYNGR4, RAB5A, DPYSL3, LEPR, CUL4A, CTNNAL1, H2AC25, UGGT2, PARD6G, KLHL11, RSPRY1, SDK2, SSC5D, TGFBR2, PPIL3, TES, TUBA3D, ZNF284, STRADA, USP4, ARHGEF12, ZNF564, MTMR4, PALS2, NRP2, TMOD4, ZSCAN16, SRPX2, CPAMD8, RXRA, B3GNT5, INSR, POTEF, USP43, DSTYK, TTLL5, NPM2, ZNF83, SLC9A7, ZBTB7A, ARF6, AP3M2, ZDHHC3, ZNF823, DNAJB8, RGPD5, ITGA9, FAT3, VEGFB, ENTPD7, CAPRIN2, SLAMF9, VPS4B, ALDH2, TMPRSS6, C1S, ATP1A3, IRX5, SNAI2, RPUSD4, GALNS, SENP5, SRI, TNFRSF10C, ENTPD8, ALDH9A1, H2AC20, TNFAIP6, USP38, MBOAT2, SACK1D, PITPNM3, TUT7, STYX, TAF9B, ANO9, KCTD5, PYM1, MICALL2, ZSCAN20, SPSB2, UBE2Q2, HOOK1, AP2B1, HDAC7, CHST4, P2RY2, IGHMBP2, IL1RAPL1, ANKRD6, EDA, APBB3, SPHK2, SOCS3, CTSO, CSGALNACT2, GABPA, CDKN2D, PELI3, ABCC6, NAV3, NFE2L3, ZBED3, SUV39H1, NUBPL, SLC35B2, PIP5KL1, PSMD14, ZNF283, TREX2, ZNF627, TMTC4, STAU1, LDHAL6A, NPTX1, H2AC13, ZNF630, LMTK2, EXOG, ABCA5, HSPA2, ADSS1, EXTL1, TNRC6C, NIPSNAP3A, LTBP4, GOLGB1, ZSCAN21, STIM2, TBC1D16, TTC39B, CDK9, RBMS1, NDRG3, SPAST, UBE2S, KLHL24, TINAGL1, SH3GL3, ZNF607, RAB6A, ZNF615, SERPING1, PTMS, DHX32, S100A5, SLC25A24, GALNT3, TNKS2, KAZALD1, TPM4, KCNK12, SNRNP70, B3GNT8, JMJD7, PLCG2, RAB37, APPL2, PEF1, SLC35A5, CHST12, GNG5, SLC39A8, ATP2C2, USP35, AQP9, MYO1C, ZNF260, BPNT2, CASP4, EPB41L2, RGS14, SNRNP27, SLAMF7, DYNLT3, CAV3, ZNF555, MAPK6, LGALS9C, THRA, RGMB, APEX2, NFE2L1, EXOSC6, AHCYL2, CHSY1, SLC9A8, UBE2T, KRT24, STK39, SEC31B, TCHP, WNT7B, PLBD2, MCAM, RWDD2B, HOOK3, TSPAN6, CYP27C1, HGFAC, MOV10, ABCB8, GNB4, KLK2, CDK12, PAOX, MCRIP1, HECTD3, RABGAP1L, ADAR, ENTREP3, PLOD2, PLXNA4, SH3GLB1, RMND5B, DCTN1, DENND1B, CNGB1, TLN2, MBNL2, HSPA8, EMP3, BTN3A1, MIER2, SEC22C, NIPAL3, LRP10, RAB4B, VLDLR, TRPM5, ZDHHC4, ZNF141, CYP24A1, PRMT6, DDX5, LIPM, LPXN, CDK18, AP1M2, FKBP7, ZNF79, ENO2, SP7, IGFBP3, SAV1, OCLN, PTPRR, SLC4A11, GOLGA8F, RAB8A, TMBIM4, ZNF841, EAF2, CBLN3, AP3S2, ZNF480, WASF2, VAMP4, UBE2D4, JMJD6, ASB7, PFN2, MKRN2, CTSA, PLA2G4C, HSPB8, SNX3, PPIF, MYO1E, LATS2, NME6, ATP11C, VRK3, ZNF468, SYNGR3, EPS8L3, PPP1R3G, HSPA1L, ZXDB, LHFPL5, CDK13, ZNF655, PGM5, GGT7, ZNF766, ATP2C1, TPR, TMPRSS7, SLC30A4, SEMA4G, PLAAT5, ZNF600, GPRASP3, TPM3, FARP2, FUT7, ZNF207, S1PR5, KLHL21, ZNF84, GCAT, ITPRIPL1, ZMIZ2, TMEM161B, CDR2L, DOCK5, PODNL1, SPRY3, GZMM, NFATC3, EIF2AK4, CAMK2N2, SCARF1, STX1A, PWWP2B, MUSK, PARP9, PHC3, HNRNPH2, NET1, UCHL3, APOBEC3G, CASP5, PPARG, UBE3A, IRAK4, ZNF133, RAB8B, IL6R, PIM1, SPATA2L, KDM2B, DHX33, CEBPB, DENND5B, TOM1L1, SH3BP4, TLNRD1, NECTIN4, SCN2B, CYRIB, TBC1D12, FBXW2, ZNF57, ZBTB25, AGO3, DLX6, SETD1B, SLC44A3, ATXN2L, TMEM184C, TTC21B, RELT, FBRS, ARL6, TRAF7, ZNF430, RAD54L, SORBS2, F2RL1, AP3M1, TSC22D4, KLHL22, PPP2R5D, CHD4
Column: pcbi.1004256.s023.xlsx-r_-0_6-GeneEnsemblId2

Paper: PMC4422705 (part 1 of 7)
